Paper: PMC8892715
Source: Rummagene, which extracts columns of genes from supplementary tables. Genes are given as human symbols even where the study used another organism, and not in the table's order.

Column: 12931_2022_1961_MOESM2_ESM.xlsx-Apical_junction_complex-GO_APICAL_JUNCTION_COMPLEX
Caption: apical junction complex dataset consisted of 141 genes, the tight junction dataset consisted of 1**2**  Additional file 2: Table S1. Gene list used for selection of the genes
Genes (141): DLG1 CLDN5 CLDN19 CLDN7 CLDN20 TGFBR1 APC FZD5 CGNL1 CLDN24 NECTIN1 CLDN3 TJP2 PARD6B MARVELD3 SAPCD2 NPHP1 MPP7 RAPGEF2 PARD6G MAGI2 MAGI1 WNK4 F11R NHS CLDN1 PDCD6IP TJP3 CTNND1 CDH5 SH3BP1 CCDC85C RHOA FBF1 CCND1 CLDN34 PARD6A FRMD6 CLDN2 TJAP1 POF1B MAPK15 PARD3B ANK3 POPDC1 EPCAM CDH1 SHROOM3 CTNNB1 SHROOM4 NECTIN2 AOC1 EPPK1 SHROOM2 PLXDC1 PARD3 CYTH2 CLDN11 USP53 JAM2 PRKCZ UBN1 MTDH CLDN17 C1QTNF5 PMP22 LIN7B MXRA8 TRAF4 NECTIN3 ECT2 JUP MICALL2 JAM3 SYNPO ESAM RAP2B CLDN9 RIGI CDK4 IGSF5 ARHGAP17 PATJ ASH1L CAMSAP3 LIN7C CLDN15 MPDZ CLDN25 JAML YBX3 CYTH1 ADCYAP1R1 CLDN18 CGN PLEKHA7 CLDN10 AMOTL2 CTNNA1 FRMPD2 CLDN16 ARHGEF2 MARVELD2 SYMPK RAP2C CXADR CLMP CLDN12 WNK3 CLDN23 FRMD4A CLDN4 CYTH3 TBCD FRMD4B CLDN8 NHERF4 TJP1 CLDN22 KIFC3 RAB13 LIN7A OCLN VASP STRN SORBS1 CLDN14 RPGRIP1L PKN2 PALS1 SHROOM1 NPHP4 CRB3 DLG3 VAPA EPB41L4B AMOTL1 CLDN6 AMOT MAGI3 PRKCI

Column: 12931_2022_1961_MOESM2_ESM.xlsx-Tight_junction-GO_TIGHT_JUNCTION
Caption: apical junction complex dataset consisted of 141 genes, the tight junction dataset consisted of 1**2**  Additional file 2: Table S1. Gene list used for selection of the genes
Genes (128): ASH1L FZD5 DLG3 CLDN15 LIN7B MAGI1 MARVELD2 CLDN4 GJA1 ECT2 FRMPD2 VAPA CYTH3 WNK4 OCLN ESAM SIPA1L3 LIN7A PARD6G EPCAM RAP2C MXRA8 RIGI PLXDC1 SAPCD2 JAML FRMD4B AMOT EPHA2 CTNNB1 TJP1 MAGI2 PARD6A CLDN25 MPP7 NHS CCDC85C PALS1 DLG1 TGFBR1 CDK4 RPGRIP1L AMOTL1 EPPK1 PARD3 POPDC1 F11R MAPK15 TRAF4 LSR CLDN11 CLDN23 STRN CLDN10 CXADR RAB13 CLDN9 CLDN20 CLDN14 IGSF5 CLDN7 SYMPK CGNL1 CLDN3 CRB3 VASP YBX3 ANK3 CLDN24 PARD6B JAM2 PRKCZ RAPGEF2 PARD3B CLDN34 CLDN22 ARHGEF2 MTDH PRKCI APC CLDN2 NPHP4 MICALL2 AMOTL2 LIN7C CLDN19 CDH5 ADCYAP1R1 CYTH1 WNK3 CLDN8 PATJ RAP2B TJP2 CGN CYTH2 PDCD6IP MAGI3 ILDR1 UBN1 TJP3 CLDN5 FRMD4A SH3BP1 CLDN16 MPDZ TJAP1 CLDN18 EPB41L4B CLDN17 TBCD C1QTNF5 AFDN CLMP AOC1 POF1B CLDN1 CLDN12 NPHP1 CLDN6 SYNPO CCND1 ARHGAP17 SHROOM2 JAM3 USP53 PMP22 MARVELD3

Column: 12931_2022_1961_MOESM2_ESM.xlsx-Adherens_junction-GO_ADHERENS_JUNCTION
Caption: apical junction complex dataset consisted of 141 genes, the tight junction dataset consisted of 1**2**  Additional file 2: Table S1. Gene list used for selection of the genes
Genes (168): PDLIM5 NECTIN2 ESAM TMEM47 CDH1 CDC42EP4 CYTH1 MPP4 CTNND2 CDH13 NF2 TMEM204 BAIAP2 NECTIN4 EPHA4 CTNNA1 PARD3 FAT2 FRS2 KRT18 FMN1 SCRIB CYTH2 CDH5 AJUBA NPHP1 PXN TNK2 PDLIM4 VEZT WNK3 BAIAP2L1 PRICKLE4 PKP2 NDRG1 ZYX PARK7 PGM5 MAGI1 RND1 DSC2 KIFC3 CDH12 CDH4 CDH24 PDLIM7 SYNM JCAD CDH18 CDH3 PKP4 PLPP3 PKP1 CDH10 CDH17 CDH15 PALS1 FRMD4B JAG1 CDH11 TJP1 PIANP MYH9 ABI2 BMPR2 CDH8 LDB3 LIN7B SMAD7 SDCBP NIBAN2 CDH2 DLG1 CDH26 CXADR AHI1 ADD1 PVR CRB1 MYO1E FLOT1 AJM1 FRMD5 STXBP6 PARD3B PTPRM CAMSAP3 EIF4G2 TBCD APC MISP HMCN1 JUP NOTCH1 DAG1 TSPAN33 PTPRK PTK2 PAK4 TRPV4 NECTIN1 CDH7 POF1B PDLIM3 LIN7A CYTH3 PKP3 PDLIM2 ANXA1 LYN SH3BP1 VEGFA SHROOM1 SHROOM2 LRRC7 SSX2IP ITGA6 CDCA3 CNN3 CEACAM1 SHROOM4 TJP2 IGSF21 SNAP23 CDHR3 CTNNA2 DLG5 CD99L2 VCL LIMD1 DDX6 RAB10 OXTR CTNND1 S100A11 AJAP1 CDH19 LRRC1 CDC42EP1 PDLIM1 FLOT2 PDZD11 CDH6 AFDN ADAM15 LIN7C CDH23 FRMD4A PPP1R9B CNOT12 CTNNB1 CDH9 SHROOM3 EFNA5 PPP1CA WTIP ANXA2 NECTIN3 KLHL24 TMOD3 MPP7 DLL1 TRIM29 SORBS1 RDX CD96 ARVCF PLEKHA7

Column: 12931_2022_1961_MOESM2_ESM.xlsx-Combined_unique_genes-ABI2
Caption: apical junction complex dataset consisted of 141 genes, the tight junction dataset consisted of 1**2**  Additional file 2: Table S1. Gene list used for selection of the genes
Genes (272): EPPK1 MPP7 FZD5 TJP2 CDCA3 EFNA5 JAM2 NPHP1 FLOT1 AOC1 FAT2 TJAP1 BMPR2 CDK4 ADCYAP1R1 RND1 CLDN11 CTNNA2 CGNL1 VEGFA CLDN7 WNK4 MXRA8 SYNPO ZYX CLDN4 PVR SHROOM1 CD96 CDH9 ANK3 PPP1CA CRB1 PDLIM1 CDH5 CGN PPP1R9B DLG3 CTNND2 TGFBR1 NF2 CLDN6 PKP1 SHROOM4 RAPGEF2 SYMPK MPP4 TNK2 TRAF4 SCRIB MPDZ KRT18 NDRG1 PDZD11 CDH12 DDX6 DLL1 WTIP CYTH2 CDH23 PLEKHA7 PLXDC1 FBF1 JCAD PDLIM7 KIFC3 ESAM MAGI1 AJAP1 TRIM29 SHROOM3 CDH15 JAG1 LSR RAB10 CLDN16 CLDN3 SHROOM2 KLHL24 RAP2C AMOT EIF4G2 FRS2 SDCBP CTNNA1 ARHGEF2 CLDN22 NPHP4 CLDN5 PXN CDH10 SMAD7 CDH24 MISP NECTIN3 PATJ CLDN9 PARD6B CDH8 CDH4 PKP4 PRKCZ EPCAM PDLIM2 MAGI3 MTDH CLDN14 CDC42EP4 CDH2 ADAM15 RAB13 NECTIN4 FRMPD2 ANXA1 DLG1 RAP2B ECT2 IGSF21 VAPA CLDN15 NECTIN1 IGSF5 CDH17 NOTCH1 CLDN10 F11R VCL CCND1 CNN3 AJM1 SIPA1L3 CLMP PIANP CTNND1 PMP22 EPB41L4B TMEM47 CLDN18 CNOT12 CEACAM1 CDH19 RPGRIP1L TJP3 POPDC1 PARD3B CLDN19 JAM3 CAMSAP3 TMEM204 APC CYTH3 LIMD1 PKP2 CLDN2 TBCD CDH1 PARD3 ADD1 LIN7A BAIAP2 STXBP6 PTPRM PARD6A CDH6 CLDN1 VASP LDB3 CDH11 S100A11 CDH18 CLDN34 FRMD4B CDHR3 SYNM PKN2 LIN7B CLDN24 PGM5 RIGI FRMD4A NIBAN2 USP53 CDH3 TJP1 MARVELD2 FRMD5 PARD6G SAPCD2 PDLIM3 C1QTNF5 TSPAN33 HMCN1 PDLIM4 PRKCI PTPRK DAG1 WNK3 PDLIM5 ARHGAP17 CLDN23 AHI1 CRB3 SNAP23 LRRC1 OXTR VEZT SH3BP1 PALS1 FLOT2 PARK7 PTK2 CXADR ANXA2 MYO1E EPHA4 NECTIN2 PKP3 MARVELD3 YBX3 SORBS1 CLDN25 AMOTL1 AJUBA CCDC85C CLDN8 FRMD6 DLG5 JAML ASH1L LYN PAK4 CDC42EP1 OCLN RDX CDH7 MAPK15 PRICKLE4 BAIAP2L1 LIN7C NHERF4 STRN MYH9 UBN1 CLDN17 CDH13 ARVCF PDCD6IP ILDR1 EPHA2 MAGI2 CD99L2 DSC2 SSX2IP PLPP3 CYTH1 AFDN MICALL2 GJA1 RHOA TMOD3 JUP CLDN12 FMN1 TRPV4 CLDN20 LRRC7 CTNNB1 NHS POF1B ITGA6 CDH26 AMOTL2
